Paper: PMC9631953
Source: Rummagene, which extracts columns of genes from supplementary tables. Genes are given as human symbols even where the study used another organism, and not in the table's order.

Column: gigabyte-2020-7.nxml--Gene
Caption: To investigate further the potential of antechinus being a disease model for AD [**3**]  Summary of Alzheimer’s related genes explored in the AntechinusAPPPSEN1CLUCASS4PTK2BFERMT2MEF2CBIN1PSEN2ADAM10APH1BPICALMDSG2ABI3UNC5CKAT8EPHA1ECHDC3CNTNAP2SORL1ADAMTS4SCIMPALPK2CD33HESX1APOECELF1ZCWPW1MS4A1CD2APAKAP9CLNKTREM2ABCA7CR1SLC24A4NME8INPP5DPLD3MAPT
Genes (40): ABCA7, ABI3, ADAM10, ADAMTS4, AKAP9, ALPK2, APH1B, APOE, APP, BIN1, CASS4, CD2AP, CD33, CELF1, CLNK, CLU, CNTNAP2, CR1, DSG2, ECHDC3, EPHA1, FERMT2, HESX1, INPP5D, KAT8, MAPT, MEF2C, MS4A1, NME8, PICALM, PLD3, PSEN1, PSEN2, PTK2B, SCIMP, SLC24A4, SORL1, TREM2, UNC5C, ZCWPW1
